Paper: PMC3407776
Gene lists read by software from the paper's tables and supplementary files (Rummagene). Names were converted to human gene symbols, whatever the organism studied; row order is not kept.

Column: 1742-4933-9-7.nxml--Gene
Caption: few genetic variants have been consistently found associated with exceptional longevity in humans (Table **1**)  Genes and variants found correlated with longevity in humansAPOEFOXO3ACAMK4ATXN1DCAMKL1
Genes (5): APOE, ATXN1, CAMK4, DCLK1, FOXO3
